Paper: PMC9743460
Gene lists read by software from the paper's tables and supplementary files (Rummagene). Names were converted to human gene symbols, whatever the organism studied; row order is not kept.

Column: Table_1.xlsx-Sheet1-Gene
Caption: etc. Pathogenic variants were identified in TP53 (chr17: 7673802C>T) and BRCA1 (chr17: 43124030C>CT) ( **Supplementary Table 1**)  Click here for additional data file
Genes (6): BRCA1 BRCA2 CDH1 NBN NF1 TP53
